Paper: PMC3917505
Gene lists read by software from the paper's tables and supplementary files (Rummagene). Names were converted to human gene symbols, whatever the organism studied; row order is not kept.

Column: v1.xml-Table_2-GENE
Genes (7): AURKA, CDKN2A, CDKN2B, E2F2, MDM2, TP53, TP73
